Paper: PMC7105800
Source: Rummagene, which extracts columns of genes from supplementary tables. Genes are given as human symbols even where the study used another organism, and not in the table's order.

Column: fneur-11-00184.nxml--Gene_symbol
Caption: significantly associated with a diagnosis of AFST (0.7 < AUC <1, P ≤ 0.05) (**Table 5**)  Receiver operator characteristic curve analysis of hub gene expression for AFSTSMURF2CDC42UBE3ARBBP6CDC5LNEDD4LUBE2D2UBE2BUBE2IMAPK1
Genes (10): UBE3A, CDC5L, UBE2I, UBE2D2, UBE2B, CDC42, MAPK1, RBBP6, SMURF2, NEDD4L
